Paper: PMC7463556
Source: Rummagene, which extracts columns of genes from supplementary tables. Genes are given as human symbols even where the study used another organism, and not in the table's order.

Column: cancers-12-02215.nxml--Chemokine_Family
Caption: main chemokine systems involved in biliary malignancies is presented. They are also summarized in **Table 1**  Major chemokines and their receptors involved in CCA biologyCXCL12CCA cellsCXCR2CXCR3CCL2CCR5CCR6CX3CL1
Genes (7): ACKR3 CCL20 CCL5 CRYGC CXCL5 CXCL9 PPBP

Column: cancers-12-02215.nxml--Chemokine
Genes (7): CCL2 CCR5 CCR6 CX3CL1 CXCL12 CXCR2 CXCR3
